Paper: PMC4110909
Gene lists read by software from the paper's tables and supplementary files (Rummagene). Names were converted to human gene symbols, whatever the organism studied; row order is not kept.

Column: v1.xml-Table_3-Nearest_gene
Genes (30): CACNA1C CSMD1 MMP16 CD2AP CLU ABCA7 TENM4 ZNF804A CD33 CCDC68 BIN1 EPHA1 NCAN CHRNA3 TCF4 CR1 BDNF ALDH2 HLA-C ADH1B AUTS2 LSM1 VRK2 DBH NT5C2 NRGN CNNM2 PICALM ANK3 AMBRA1
